Source: Rummagene, which extracts columns of genes from supplementary tables. Genes are given as human symbols even where the study used another organism, and not in the table's order.

Genes (8): BDP1, BRF1, GTF3C1, GTF3C2, GTF3C3, GTF3C4, GTF3C5, TBP
Column: 1476-4598-9-241.nxml--Gene
Caption: synthesised Taqman primer and probe (FAM labelled) mixes purchased from Applied Biosystems (see Table **3**)  Applied Biosystems q-PCR assaysTFIIIC220TFIIIC110TFIIIC102TFIIIC90TFIIIC63BDP1BRF1TBP

Paper: PMC2945964
